Paper: PMC11992295
Gene lists read by software from the paper's tables and supplementary files (Rummagene). Names were converted to human gene symbols, whatever the organism studied; row order is not kept.

Column: 44313_2025_73_MOESM3_ESM.xlsx-score-node_name
Genes (166): F5 WAS CD2 HLA-G LDLRAP1 ALAS2 CR1 KL ADA PRF1 TLR8 LCAT EPOR RPS27A DDAH2 THBD ACADVL CDAN1 LAT TNFRSF1B GZMA GGCT PSTPIP1 ABCA7 KCNK4 OLR1 IRF2BP2 CETP SCARB1 SLC4A2 PLEK2 SPN NPHS1 EPB42 C8G ACADS TNRC6C IL1R1 TUBB1 STAT1 GNLY TGFBR3 FCAR ALDH3A1 UGT1A6 PAEP SNCA DMTN P2RY12 COMT CSF3R NCOR2 TXN P2RY13 SLCO1A2 SMARCA4 SPTBN2 TLR4 GYPC A4GALT ALPP PTPRC CDT1 HLA-B NLRP1 AKR1A1 FASLG TRPC3 ALOX5 IGBP1 ADRB3 HEPH CD247 APOE GCK C1QBP PKM MS4A1 TLR5 HAGH GLO1 C1S PLAT GZMB GP6 TFB2M PSD4 SOD2 CYP2D6 CD27 BNIP3L ENG APOA1 CCR6 TK1 MGAM ANGPTL4 TFRC MAPK1 AGBL2 PTS CD3G HSP90AA1 FLT3 UMOD SLC11A1 HBE1 HPRT1 ADAM12 ITGA1 IKZF1 PIEZO1 RASGRP1 COL9A1 UROD MYB HSPG2 TRIM58 FTL HADH EPHX1 PI3 XDH EZH2 HPX ALPI GUSB GNB2 GPX8 AMN ZNF217 SLC34A1 FADS2 CFB LEP FCGR2A CD5L C5AR2 F12 GALM PDE5A ETS1 TNFSF10 STAT4 IL2RB NOS3 CXCL14 NPRL3 ATF4 IGFBP3 HSP90AB1 ITLN1 CSF3 SHBG IL16 IL1RN ITK LCP2 CR2 GADD45A DCD HBQ1 MBP SLC12A4 AFMID FCGR3B
